Paper: PMC6547292
Gene lists read by software from the paper's tables and supplementary files (Rummagene). Names were converted to human gene symbols, whatever the organism studied; row order is not kept.

Column: WJH-11-450.nxml--Genetic_defect
Caption: broadly at the contributions that these genes may have on morbidity in adult populations(Table **2**)  Adult manifestations of progressive familial intrahepatic cholestasis gene mutationsATP8B1ABCB11ABCB4TJP2NR1H4
Genes (5): ABCB11, ABCB4, ATP8B1, NR1H4, TJP2
